Paper: PMC5915076
Gene lists read by software from the paper's tables and supplementary files (Rummagene). Names were converted to human gene symbols, whatever the organism studied; row order is not kept.

Column: oncotarget-09-18341.nxml--SSC_CD19
Caption: pathogenetic events, a p.P871R substitution in JAGGED1 was observed. JAGGED1 is located in the **2**  List of prioritized genesNOTCH1NOTCH3EPHA2PAX5CHUK/ERLIN1STAT1HDMST1LAMA3KRT18TFNUMA1LTBP1NCOR1SERPINA5BCLAF1PABPC1PIK3C2BLIG1PARP1JAGGED1
Genes (13): ANPEP CD22 CD33 CD34 CD38 CD58 CEACAM6 CSPG4 FUT4 MME MPO PROM1 PTPRC

Column: oncotarget-09-18341.nxml--ALGS-PATIENT
Genes (16): EPHA2 HTT KRT18 LAMA3 LIG1 LTBP1 NCOR1 NOTCH1 NOTCH3 NUMA1 PABPC1 PAX5 PTPN11 SERPINA5 STAT1 TF

Column: oncotarget-09-18341.nxml--VR-ALL_cells
Genes (19): BCLAF1 EPHA2 HTT KRT18 LAMA3 LIG1 LTBP1 MST1 NCOR1 NOTCH1 NOTCH3 NUMA1 PABPC1 PARP1 PAX5 PIK3C2B SERPINA5 STAT1 TF
